Paper: PMC12010766
Source: Rummagene, which extracts columns of genes from supplementary tables. Genes are given as human symbols even where the study used another organism, and not in the table's order.

Column: MCO2-6-e70184.nxml-TABLE_1-Abbreviation
Genes (9): DPEP1, GSDME, LCN2, LIFR, NLRP3, NPFF, OSM, PROK2, SEMA4D
